Paper: PMC10231840
Gene lists read by software from the paper's tables and supplementary files (Rummagene). Names were converted to human gene symbols, whatever the organism studied; row order is not kept.

Column: pcbi.1011118.s007.xlsx-Major_Cancer_Pathways-Hippo_Signaling
Caption: networks from 1,157 genes involved in 14 major pathways encompassing hallmark capabilities of cancer (**S2 Table**)  Major Cancer Pathways.This file reports the major cancer pathways used in sourcing genes for network learning.(XLSX)  Click here for additional data file
Genes (20): YWHAB, AMOT, TJP1, NPHP4, MOB1A, SAV1, DVL2, STK4, TJP2, AMOTL1, WWTR1, CASP3, WWC1, AMOTL2, LATS1, MOB1B, YAP1, YWHAE, STK3, LATS2

Column: pcbi.1011118.s007.xlsx-Major_Cancer_Pathways-Notch_Signaling
Genes (235): AKT1, STAT1, H2BC10, TFDP1, H4C8, MOV10, FCER2, HDAC5, H2AC19, ARRB2, ELF3, PSMD8, PSMC1, ST3GAL6, H4C2, PBX1, H4C12, TBL1XR1, PSMA5, HDAC8, PSMC3, JAG2, DTX1, DLGAP5, MAML2, DTX4, H4C13, PSEN1, H2AC7, H2BC26, PSME3, HDAC6, PSMB3, H3C13, RFNG, MAML1, H2BC14, PSMD11, PSMD2, DLL1, MIB1, PSMD3, RPS27A, PSMC2, PRKCI, PSMA3, H4C1, H4C9, TLE4, EP300, TFDP2, NBEA, TLE3, PSMB8, H4C14, AGO1, NEURL1, H4C5, H4C3, AGO3, H2AX, PSMF1, H3C2, LFNG, ATP2A1, NOTCH4, SIRT6, ADAM10, H2BC21, PSMD13, PSMB4, H2BC11, POFUT1, FURIN, H2BC6, CUL1, HIF1A, TNRC6C, H2AC14, E2F3, NUMB, H2BC15, H2BC1, HDAC11, H3C15, CREBBP, KAT2B, MFNG, PSMD12, H2AZ2, H3C4, NOTCH1, H2AC4, UBA52, PSMD14, PSMD7, H2AZ1, HDAC1, H2AJ, H3-3A, PSMB6, HES5, YWHAZ, PSMA6, PSMB5, DLK1, H2BC12L, PSMC5, JAG1, ATP2A2, RUNX1, ACTA2, APH1A, FLT4, HEY1, EGFR, UBB, H2AB1, PSMC4, E2F1, PSMA1, FABP7, H2BC17, TACC3, TP53, PSMC6, TLE2, DNER, ARRB1, ADAM17, H2BC12, PSMD1, MYC, NOTCH2, RBPJ, PSMB9, HES1, NCSTN, SKP1, NEURL1B, PSMB2, PSMD6, FBXW7, ST3GAL4, PTCRA, H3C11, WWP2, H3C14, PSMD5, H2AC6, ITCH, H3-3B, PSEN2, PSMD4, PSMA2, APH1B, PSMD10, PSMB7, MAMLD1, EGF, TMED2, PSME2, CCND1, PSMA7, NCOR2, RBX1, PSME1, H4C11, HDAC10, IKZF1, SEL1L, PSENEN, ST3GAL3, H4C4, H2BC4, JUN, H3C6, HDAC3, TNRC6A, KAT2A, PSMB1, GZMB, CREB1, RAB6A, HDAC7, SMAD3, H3C8, HDAC9, MAML3, H3C12, SEM1, TNRC6B, HEY2, H4C15, PLXND1, CNTN1, H2BC13, PSMB10, H3C10, NOTCH3, HDAC2, ATP2A3, AGO2, TBL1X, TLE1, H2AC20, YBX1, HDAC4, H2BC9, CDK8, H3C7, H2BC3, AGO4, H3C1, MIB2, SNW1, MDK, DLL4, PSMD9, H2AC8, WWC1, NCOR1, DTX2, H4C6, UBC, H2BC8, H2BC5, HEYL, CCNC, B4GALT1, POGLUT1, H3C3, H2BC7, H2AC18, PSMA4

Column: pcbi.1011118.s007.xlsx-Major_Cancer_Pathways-Oxidative_Stress_Response
Genes (43): BCL2, MAP2K6, DUSP19, DUSP9, DUSP29, MAPK8, STAT1, DUSP26, DUSP22, DUSP6, DUSP3, DUSP4, MAPK9, EEF2K, TXN, DUSP16, MAP2K3, MAPK14, DUSP12, ELK1, MAP2K4, JUN, MEF2C, DDIT3, MAPK13, STYX, DUSP21, PLA2G4A, DUSP2, DUSP18, MKNK1, DUSP8, MAX, MAPK11, MAPK12, DUSP7, MYC, DUSP1, DUSP14, DUSP15, DUSP10, MKNK2, DUSP5

Column: pcbi.1011118.s007.xlsx-Major_Cancer_Pathways-PI_3_Kinase_Pathway
Genes (43): GNAI1, PDPK1, GSK3B, INPPL1, GNGT1, PIK3CB, RPS6KB1, NRAS, AKT1, CASP9, PIK3CA, GNGT2, RPS6KB2, PTEN, PIK3R3, AKT2, GNB3, GNAI3, PIK3R2, SOS2, GNAT2, GNB1, GNB2, GNB5, SOS1, GNA14, IRS1, INPP5A, AKT3, NOS3, FOXO1, YWHAZ, JAK2, GNB4, GNA11, FOXO4, GNAQ, GNAI2, FOXO3, PIK3R1, PIK3R5, INSR, PTGER1

Column: pcbi.1011118.s007.xlsx-Major_Cancer_Pathways-Cell_Cycle
Genes (14): PSMD13, PSME3, CINP, RPA3, PSMD14, PSMD3, PSMD11, CCNE1, PSMD4, PSMD7, PSMD12, CCNE2, CCND2, CCND3

Column: pcbi.1011118.s007.xlsx-Major_Cancer_Pathways-Myc_Signaling
Genes (25): SUPT7L, SKP2, PML, KAT5, CDKN2A, KAT2A, PPP2CA, TAF10, PPP2R5A, RUVBL1, HBP1, SUPT3H, TRRAP, FBXW7, GSK3B, TAF12, MYC, PIN1, PAK2, ACTL6A, MAX, ZBTB17, AXIN1, RUVBL2, TAF9

Column: pcbi.1011118.s007.xlsx-Major_Cancer_Pathways-Wnt_Beta_Catenin_Signaling
Genes (42): CUL1, HDAC5, HDAC11, TCF7, AXIN1, PPARD, PTCH1, NOTCH1, TP53, CTNNB1, DKK1, NUMB, WNT1, SKP2, PSEN2, WNT5B, AXIN2, LEF1, NCOR2, NCSTN, HEY2, FZD1, MYC, FZD8, GNAI1, HDAC2, WNT6, RBPJ, ADAM17, DVL2, KAT2A, JAG1, DKK4, HEY1, NOTCH4, DLL1, JAG2, CSNK1E, CCND2, NKD1, MAML1, FRAT1

Column: pcbi.1011118.s007.xlsx-Major_Cancer_Pathways-P53_Signaling
Genes (199): ELP1, MDM2, VWA5A, CCNG1, BAK1, RCHY1, CGRRF1, CD81, PPP1R15A, CASP1, F2R, PERP, LDHB, EPHA2, DNTTIP2, RAP2B, NDRG1, HINT1, PHLDA3, RETSAT, CEBPA, NOTCH1, SOCS1, SLC35D1, NHLH2, TM7SF3, SEC61A1, IER3, CDKN2B, ISCU, IP6K2, TRIAP1, CD82, CDKN2A, SDC1, TRAF4, TGFB1, ITGB4, ACVR1B, KLK8, DDB2, PLK3, LIF, IFI30, TSC22D1, PCNA, MXD4, DDIT3, BAIAP2, NUDT15, IER5, DEF6, CTSF, EPS8L2, PLXNB2, HEXIM1, PLK2, DDIT4, HSPA4L, AEN, RACK1, GLS2, TM4SF1, RRP8, SFN, FGF13, TAX1BP3, JAG2, ZNF365, SERTAD3, BMP2, INHBB, KRT17, IRAK1, VDR, S100A10, RHBDF2, TPD52L1, SPHK1, FDXR, FAM162A, ST14, NOL8, TCHH, PTPRE, BTG1, DRAM1, CSRNP2, TP63, SAT1, ADA, CCNK, RNF19B, NUPR1, RB1, SERPINB5, CDKN2AIP, STEAP3, TXNIP, OSGIN1, EI24, PROCR, GADD45A, GPX2, PITPNC1, ANKRA2, RALGDS, SLC7A11, COQ8A, TOB1, XPC, FOXO3, STOM, TCN2, ABAT, ABHD4, RAB40C, BTG2, MKNK2, PRKAB1, POLH, PIDD1, RGS16, ERCC5, GM2A, IRAG2, VAMP8, RPL36, DCXR, SP1, POM121, WRAP73, SLC3A2, FAS, TPRKB, DGKA, KIF13B, NINJ1, RPS12, APAF1, PTPN14, CCND2, TSPYL2, PPM1D, PRMT2, CDKN1A, CCP110, S100A4, FBXW7, TRAFD1, CDK5R1, SESN1, TNFSF9, CDH13, BLCAP, RRAD, RPL18, TAP1, RXRA, CTSD, HDAC3, RAD9A, RAD51C, TRIB3, H1-2, IL1A, TNNI1, ATF3, PDGFA, PMM1, HMOX1, FOS, TP53, ZFP36L1, KLF4, SLC19A2, ALOX15B, JUN, BAX, ZBTB16, WWP1, FUCA1, MAPKAPK3, RPS27L, APP, EPHX1, ZMAT3, H2AJ, CLCA2, HBEGF, AK1, ABCC5, CYFIP2, UPP1, H2AC25, CCND3, HRAS, TGFA, MXD1

Column: pcbi.1011118.s007.xlsx-Major_Cancer_Pathways-TGF_Beta_Signaling
Genes (54): TJP1, CDKN1C, ID2, JUNB, ACVR1, HIPK2, CDK9, UBE2D3, BMP2, TGFB1, RAB31, NOG, HDAC1, PPM1A, MAP3K7, PPP1R15A, CDH1, XIAP, TRIM33, TGFBR1, SMAD3, SKIL, SMAD1, SMAD6, SMAD7, FNTA, FKBP1A, LTBP2, ENG, WWTR1, FURIN, APC, PMEPA1, ID1, SPTBN1, SKI, ARID4B, KLF10, THBS1, CTNNB1, IFNGR2, ID3, TGIF1, BMPR1A, SMURF2, LEFTY2, SMURF1, BMPR2, SERPINE1, RHOA, PPP1CA, BCAR3, SLC20A1, NCOR2

Column: pcbi.1011118.s007.xlsx-Major_Cancer_Pathways-MAP_Kinase_Signaling
Genes (267): MKNK1, DUSP16, CACNA2D4, HSPA6, CACNA1S, MAP3K8, TGFB3, CACNG7, MAP2K3, HSPA1L, MAPK11, PLA2G2E, ATF2, TGFB2, MRAS, AKT2, NTF4, CACNA1D, PPP3R1, KRAS, NTF3, TGFB1, ARRB1, FGFR4, CACNA1I, TAOK2, PRKACG, PLA2G2D, PRKCB, PLA2G3, RASGRP4, CDC42, SRF, STK4, RAP1A, FGF23, CACNA2D1, DUSP1, NFKB2, GADD45G, PRKACA, MAP4K3, FGF14, MAPK8IP1, DUSP5, PLA2G2A, TRAF6, MAPK14, RASGRF2, FGF1, FGFR2, ECSIT, MAP3K12, FGF11, RPS6KA1, IL1R1, ELK4, RASGRP2, MAP2K1, CHP1, CACNA1G, HSPA8, CACNA1F, MAP3K1, MECOM, NTRK2, CD14, BRAF, FASLG, HSPA2, DUSP3, NFATC2, CACNG4, MKNK2, TAB2, NRAS, CDC25B, PDGFA, AKT1, PLA2G2F, MAP4K1, RPS6KA2, IKBKG, EGFR, MAX, CACNG3, MAPK3, MAPT, FLNB, RELB, MAP3K6, ELK1, PLA2G4B, JUN, CHUK, MAP3K14, RASGRP3, TGFBR2, FAS, FOS, PRKX, ATF4, CACNA2D2, PPM1A, PDGFRA, FGF4, IL1R2, RASGRF1, MAPKAPK2, FLNC, MAP2K6, MAP3K11, MAP3K5, FGF16, CACNA1B, TGFBR1, TP53, PLA2G2C, DUSP2, RAPGEF2, DUSP4, MAPKAPK3, DDIT3, SOS1, RAC2, PLA2G1B, GADD45B, NTRK1, HRAS, MEF2C, DUSP8, FGF5, NR4A1, RRAS2, PPP5C, CACNA1C, MAPK13, CASP3, CACNA1A, CACNA1E, PRKACB, STMN1, PDGFB, RAF1, RPS6KA3, RASA2, RELA, PLA2G6, DUSP10, HSPA1B, NF1, PLA2G4E, MAP3K20, PLA2G10, MAP3K13, NFATC4, TAOK3, PAK2, CACNA2D3, PLA2G12A, FGFR1, DAXX, JMJD7-PLA2G4B, LAMTOR3, PDGFRB, NLK, PLA2G4A, CACNA1H, FGF2, FGF12, TNF, MAPKAPK5, MAP4K2, GRB2, IL1A, FGF22, FGFR3, PTPN5, RPS6KA4, TNFRSF1A, CHP2, PPP3CC, CACNG5, RPS6KA6, MAP3K2, FGF8, ARRB2, MYC, GNA12, MAPK8IP2, HSPA1A, DUSP9, PPP3CA, MAPK9, FGF17, FGF20, PTPN7, FGF7, CACNB3, MAP2K2, CACNB4, MAP2K5, MAPK8IP3, CRK, FGF19, NFKB1, FGF9, PAK1, PLA2G5, GADD45A, PTPRR, FGF3, RAP1B, DUSP6, CACNG8, MAPK8, MAP2K4, CACNG1, FGF21, MAP2K7, RASGRP1, MAP4K4, MAPK7, CACNG2, MAPK10, CACNB1, GNG12, DUSP14, MAP3K4, BDNF, RAC3, TAOK1, PLA2G12B, MAPK1, IKBKB, NGF, PPM1B, AKT3, TRAF2, RASA1, MAPK12, SOS2, RRAS, DUSP7, HSPB1, FGF13, JUND, EGF, TAB1, IL1B, FGF6, PRKCG, STK3, RAC1, MAP3K7, FGF10, PPP3R2, CACNB2, FGF18, MAP3K3, MOS, PPP3CB, CRKL, CACNG6, PRKCA, FLNA, RPS6KA5

Column: pcbi.1011118.s007.xlsx-Major_Cancer_Pathways-RAS_Signaling
Genes (24): PLD1, PIK3CA, CDC42, RALGDS, CHUK, AKT1, RAF1, APAF1, BAD, RALBP1, MAP2K1, FOXO4, ELK1, HRAS, SMAD3, MAPK3, CASP9, RALA, SMAD4, VAV3, RHOA, CYCS, BCL2L1, RAC1

Column: pcbi.1011118.s007.xlsx-Major_Cancer_Pathways-DNA_Repair
Genes (150): GTF2F1, AAAS, LIG1, GTF3C5, UPF3B, XPC, ALYREF, ZWINT, USP11, AK1, GPX4, POLR2K, SRSF6, ADRM1, POLB, GTF2B, TAF6, POLD1, RFC3, TAF12, NME3, RFC5, DGCR8, POLR2C, HPRT1, RALA, GTF2H5, BCAP31, NELFB, ERCC4, EDF1, GTF2H1, POLR2E, TAF9, POLR2H, POLR3C, VPS37B, POLR1C, POLD3, SNAPC4, ERCC2, ELL, SSRP1, TP53, DDB1, COX17, POLR3GL, ERCC3, POLR2I, GUK1, POLA2, VPS28, RPA2, CANT1, POM121, MPC2, RAD52, APRT, UMPS, CETN2, POLD4, SDCBP, POLR1H, SUPT4H1, CLP1, NCBP2, DCTN4, NME1, NFX1, POLE4, TAF13, NT5C3A, POLR2A, POLR2G, MPG, SEC61A1, DDB2, TARBP2, SURF1, POLL, POLH, POLR1D, GSDME, SF3A3, NT5C, RFC4, POLR2D, NELFCD, DGUOK, ADCY6, NELFE, POLA1, ERCC5, ERCC8, RNMT, TAF1C, BRF2, AK3, PRIM1, CSTF3, NME4, RPA3, ITPA, TSG101, TYMS, GTF2H3, CCNO, SMAD5, PNP, GMPR2, CMPK2, PDE6G, RAD51, NUDT9, REV3L, NUDT21, TMED2, IMPDH2, BOLA2, DAD1, RBX1, POLR2J, MRPL40, RRM2B, RAE1, ERCC1, CDA, TK2, RFC2, ARL6IP1, BCAM, NPR2, VPS37D, SUPT5H, FEN1, AGO4, EIF1B, ADA, PDE4B, POLR2F, PCNA, HCLS1, STX3, SAC3D1, ZNF707, SNAPC5, GTF2A2, TAF10, ELOA, DUT

Column: pcbi.1011118.s007.xlsx-Major_Cancer_Pathways-Hedge_Hog_Signaling
Genes (36): RTN1, TLE3, L1CAM, RASA1, SLIT1, NRCAM, TLE1, CELSR1, CNTFR, CDK6, NRP2, VEGFA, PTCH1, PML, HEY1, UNC5C, PLG, CRMP1, ADGRG1, ACHE, OPHN1, NKX6-1, THY1, SHH, CDK5R1, MYH9, DPYSL2, GLI1, NF1, NRP1, HEY2, ETS2, LDB1, VLDLR, AMOT, SCG2

Column: pcbi.1011118.s007.xlsx-Major_Cancer_Pathways-Jak_Stat_Signaling
Genes (155): IFNA21, IL3, IL2RB, IL26, IFNA4, IFNK, EPO, JAK3, IL12RB1, IL10RA, STAT5A, LIF, SPRY2, OSMR, IL9, IFNL3, IFNAR2, IFNA14, IL20RA, IFNE, IFNAR1, GH2, IL22RA1, GRB2, IL6, IL2RA, IL23A, IL21R, IL11RA, IFNL1, IL4R, CSF2RA, IFNA13, IFNG, SPRY1, STAT1, PIK3R1, AKT3, SPRY3, IFNA6, PTPN6, LEP, CSF2, SOS1, STAT2, AKT2, IFNGR1, MPL, TYK2, IL15, IFNA7, PIAS1, PIAS4, PRLR, SOCS7, PIK3CG, JAK2, CLCF1, PIAS3, IL10, IFNLR1, CTF1, SOCS2, CISH, PIK3CB, IL12A, STAT5B, CREBBP, IFNA17, IL7R, SOCS1, IL13, IL9R, STAM2, IL24, SOCS3, IL13RA1, IL20, IL12B, PRL, IL20RB, PIK3R2, LIFR, EP300, CNTF, IL15RA, SOCS4, GHR, PIK3R3, GH1, LEPR, IL12RB2, IFNB1, CSF3, IL6ST, STAT3, IRF9, IL11, EPOR, CCND2, CCND1, IL22RA2, IL21, CBLB, IL22, SOCS5, PIK3CD, CNTFR, PIK3CA, IL19, PTPN11, PIAS2, PIK3R5, CBL, JAK1, IL2, CSF2RB, STAM, IFNA5, CSH1, IFNW1, SPRED1, CSF3R, OSM, CCND3, STAT4, STAT6, IL4, IFNA16, IL2RG, IFNA2, CBLC, IL10RB, IFNGR2, PIM1, TPO, SPRY4, BCL2L1, IL23R, CRLF2, IFNA10, IL6R, IFNA1, IL5, IL3RA, IL5RA, IL13RA2, SPRED2, TSLP, IL7, SOS2, AKT1, IFNL2, MYC, IFNA8

Column: pcbi.1011118.s007.xlsx-Major_Cancer_Pathways-Mtor_Signaling
Genes (40): RPTOR, CAB39L, RRAGA, MTOR, LAMTOR2, PRKAG1, MLST8, PRKAA2, YWHAB, AKT2, LAMTOR1, RRAGB, CAB39, EEF2K, LAMTOR5, EIF4EBP1, LAMTOR3, EIF4G1, AKT1, RPS6KB1, RRAGD, RPS6, RHEB, STRADA, SLC38A9, PRKAA1, TSC2, EIF4E, RRAGC, LAMTOR4, PRKAB1, PPM1A, AKT1S1, PRKAG3, STK11, PRKAG2, PRKAB2, EIF4B, STRADB, TSC1
